Paper: PMC10589326
Gene lists read by software from the paper's tables and supplementary files (Rummagene). Names were converted to human gene symbols, whatever the organism studied; row order is not kept.

Column: 41598_2023_Article_44304.nxml--Formulation_code; 41598_2023_Article_44304.nxml--Formulation_number
Caption: Skin’permeability of selected formulations; C5(G**4**)  Ex-vivo permeation parameters of simvastatin from different formulations through rat dorsal skinFormulation codeC5C6C8C9G7Free drug gel
Genes (10): ATP5PF F10 F11 F12 F2 F3 F5 F7 F8 F9
